Paper: PMC7050396
Gene lists read by software from the paper's tables and supplementary files (Rummagene). Names were converted to human gene symbols, whatever the organism studied; row order is not kept.

Column: v1.xml-Table_1-Gene_Symbol
Genes (15): CACNG7 CDK18 CHD4 FASTK FBXL3 FES HR MAP3K14 MC3R NT5C3A P2RX5 PKD2 RNF19A SIK3 TACR1
